Source: Rummagene, which extracts columns of genes from supplementary tables. Genes are given as human symbols even where the study used another organism, and not in the table's order.

Genes (788): TSC1, HELZ, JAK3, LNX1, PLOD1, WWP2, ANP32A, PLEKHN1, BCO1, BAIAP2, KRT8, AVIL, PTGFRN, ZBTB7C, CIDEC, SUN1, CYP4F3, EBNA1BP2, PDE9A, SLC16A11, PJA2, ATR, KRT15, CFAP92, KIAA0930, SSTR1, CLDN7, TNS4, IL1R1, SYNE1, STOX2, PLEKHM1, KRTCAP2, AGFG2, BIK, PTPRK, DCUN1D3, CAPG, C11orf52, KLHL18, EPHA6, KCNE3, IQGAP2, MTHFD2L, AQP7, TP53I13, PAK4, PSMG3, DAB2IP, PALM3, NOXO1, PLEC, ERLN, TRIL, HS3ST5, CLUH, NCOA4, VWA1, BCL11A, DYNC2I2, DMKN, CARD10, ACOT7, CNTN4, TRAF7, GRAMD1B, AMBP, SLC5A1, PRSS22, ZBTB48, FOXP2, GABRB2, SERPINA1, SULT2B1, SH3BGRL2, NME4, SLC35D3, ZNF862, CCL28, TSPAN1, IGF2R, CDC42EP1, IL4, IL17REL, SAR1B, SPTBN2, LLGL2, RHOC, ELOB, C2CD4B, ERBB2, ITPR3, TMBIM1, CDK5RAP3, COXFA4L2, MISP3, PARP12, DLGAP1, EPHA2, PGAP6, HIF3A, SLC22A2, NAALADL2, MAP7D1, SKIL, PLLP, DLX6, KYAT1, EPPK1, DPY19L1, AKT2, NRG1, KRT7, TMC5, THAP5, PIGR, GRIFIN, TMEM167B, MATCAP1, TMEM120B, SLC37A4, SGSM2, DAPK3, EHD2, EML2, SLC75A1, RAB11FIP5, PKD1L1, CBLC, ENTPD2, IL1RN, IRAK1, GLI2, ANO1, LMX1A, HHLA2, BMP4, BMF, SULF1, KIAA1217, THAP4, SLC7A2, ERN2, ST6GAL1, MYO15B, MMEL1, SLC3A1, ARHGEF16, MAPK15, ADGRF1, MICAL2, CDC42EP4, B4GALNT3, SORD, RHBDF2, DLC1, RAI1, ABCC3, NCR3LG1, TMEM184B, TM4SF4, GRB7, ACTN1, SH3PXD2A, POU2F3, ZBTB16, MKRN2OS, LAMB3, RND3, INF2, HMGA2, GPRC5C, MYORG, RPH3AL, SOX7, CFAP65, ITGB7, CYP4F12, S100A16, PLPP2, SEPTIN9, ABR, RNF43, PTTG1IP, HOOK1, SOFU1, PXDC1, RSAD1, SHROOM3, MTR, SLC22A1, NUMA1, SRCIN1, RGS3, PTPRF, INPP5F, ARHGAP26, PIP5K1B, ST6GALNAC4, SEMA6A, LAMA3, TG, UNC5CL, RNF152, ST6GALNAC1, KIF3C, CELSR1, LAMC2, SLPI, DIPK1A, GABRP, FNDC3B, MAL2, SSPN, SLC67A1, PATJ, ARHGAP27, C19orf33, LCOR, CGN, STX1A, MCIDAS, WDR45B, ACTG1, ESRP1, CLCN2, JUP, C1orf116, RAB6B, ESRP2, SLC38A1, ACVR2B, PAX8, NCCRP1, CAPN15, MACROD2, FGFR4, ARHGAP24, PRSS8, CRYBG2, NTNG1, TLE5, XAB2, CTSA, CRB1, PCDHAC1, E2F6, SEMA3B, TINAG, KLF5, TLE1, RARA, PDE4C, PLCD3, VILL, PPFIBP2, DCDC2, PLEKHA7, PLEKHM3, TMPRSS5, MLPH, SHH, CD2BP2, RALGDS, ELL, METAP1, PPP1CC, SERPING1, ALKAL2, PRR15L, ARRDC1, DENND10, VIPR1, SLC46A3, CSRNP1, NR1D1, TFF3, NCOR2, PAX9, SRC, BCAR1, PSMC4, VWDE, H1-10, CCN1, MEOX2, CRYZ, HSPB9, RAB25, TRIOBP, ARHGAP32, CCDC12, COL16A1, ATOH7, TTC39A, MTMR1, HNF4G, ABCG8, SRRM2, VSTM5, AGT, PTPRH, ZMYND8, PITX3, LCN2, GPT, EEPD1, BCAR3, TDRD5, TRPV6, TGOLN2, PRMT2IP, RALYL, ALCAM, IGF2, B3GNT3, LEMD1, PLEKHS1, TALDO1, PARP3, DCTD, TFCP2L1, RTF1, HAPLN3, ZCWPW1, LEF1, ASB1, TRAK1, FOXA2, TSPAN12, GADD45B, SYT13, GIT1, IKBKB, SLC17A9, KLK6, GAS6, SCOC, CAPS, NLGN1, LRRC14B, VWA7, YAP1, HSPB7, CAPN5, CFB, LEFTY1, CLDN4, UBALD2, PHPT1, KIAA1671, VPS37B, HNRNPF, BRD3, ATP6V0D1, ZBTB7B, DBNL, SLC7A7, ZP3, RORC, RNF183, ARL14, BACE2, MUC5B, ZG16B, TTLL6, CNGA1, DGKD, PDCD6, MYO1F, PROM1, MUCL3, GNAI2, THTPA, PPM1K, ZNF454, ACVR1B, MYO1A, ENKUR, ERBB3, LHX8, ZNF440, RAB3D, GDPD5, ERICH1, MIX23, SMG6, LAMA5, NAB2, CHAC1, MYEOV, MYO10, FBXW8, PDLIM1, ATP2C2, MAMLD1, KCP, SEMA4B, TC2N, SLC6A2, SACK1E, MXRA7, RAI14, GGT6, KLHDC7B, CANT1, INSR, TRIM29, GALE, MGAT4B, VWA5B2, RARG, PFKP, CNGB3, SLC39A4, CEP170B, RAB11FIP4, TJP3, FARP1, SPINT2, SAMD5, FAM161A, MYLK4, FUT3, H3C4, STAT1, ACSS1, PBX1, CDKL1, PLIN1, CASTOR2, NARF, RAB11A, PHLPP1, SIRT2, PRDX5, CDV3, MBP, LITAFD, MIEF2, NACC2, ARTN, ABCB4, POR, DOCK6, LZTS3, TCF20, COMT, PDLIM5, ELAPOR2, PMEL, KLHL26, LEAP2, CLIC3, CYP27C1, SGMS2, APAF1, MTURN, POMGNT1, MYO1C, SLC41A1, ELMO3, ITGB8, AK1, HES4, P2RX4, LRATD1, PRSS16, RAP1A, INTU, LRAT, CAPN2, PCDH1, NCKAP1, CTBP2, CSRP1, SMARCD2, PLCB1, BMP2, SPATS2L, DDR1, TBCD, GSN, C1orf105, CHML, PLA2G3, IRS1, NCS1, SPDEF, FBXO21, TMEM72, CNNM3, ANGPTL4, SLC60A1, DEFB1, ITGAE, ALDH3B1, MIPOL1, SPATA22, ALS2CL, SYNE2, CERS2, LARP6, CHI3L1, TSPAN9, VOPP1, FAM107B, DCAF8, ERGIC1, AACS, LRP1B, RASAL1, HEXIM1, CLIC1, FDXR, RDH13, SIPA1L3, RHOV, WFDC3, PLEKHG1, PPL, DZIP3, SACK1F, COL4A3, PRKAB1, KCNJ16, STX19, NEDD4L, ADGRG1, LOC107985303, GABRB3, OPTN, SOAT2, SIGLEC15, NAT9, UBR4, BDH1, TRAF4, SLC6A19, KRT80, TNIP3, CDHR5, C2orf72, CIZ1, RFX4, SLC30A3, XDH, AMN, PLEKHG3, BICDL1, ULK1, LMO7, ABCB9, ZXDB, GATAD2B, COL22A1, CACFD1, P2RX3, SBNO2, CRIP2, NPNT, TINAGL1, FGF8, CLDN8, DENND1C, ID3, POU2AF1, NPR2, APCS, SLC45A3, CLDN25, VARS2, RDX, GPAT4, PALMD, EPS8, RHEB, CLRN1, PROM2, TRNP1, AMD1, ST14, FAT1, TMEM63A, MGAT5, TYRO3, ELF3, NADK2, LFNG, CATSPERE, ANXA2, PHYHIP, SFRP5, DUSP8, FOXQ1, SFRP2, CREB3L1, UTY, EXOSC2, MIDEAS, CALML6, C9orf152, RHOF, CBX5, LPCAT4, BOP1, CASC3, EDN2, SACK1G, CAP2, ESRRG, SMARCA4, PSD2, GLI3, C5orf34, GET4, FSCN2, ATF3, SIX1, PITPNM3, SH3BP4, KIF12, PPP5C, PTPRC, BICDL2, ARHGAP29, SYT8, PITPNM1, TDRP, NAPA, EDN1, KIAA0040, ANXA6, TACC2, SCNN1A, DSCAML1, INAVA, LYPD6, TRIM54, PLIN3, PKP3, URGCP, EHD1, C13orf46, CREB5, C3, GNPTG, KCTD14, RAP1GAP, CSRNP3, HGD, APBB2, MUC1, FCMR, FOXK1, SCAP, MBOAT7, PLXNB2, SLC38A11, FOLR1, ADPRHL1, PIK3R4, GPER1, GALNS, LCP2, ADAM12, ADAMTS9, MATN2, GAMT, MCF2L, MYH14, ADRA1B, TMPRSS2, PRKCD, BICC1, NHSL3, NADK, TMEM265, POF1B, MEF2D, UGT8, SH3BP2, TASOR, MELTF, IL36R, NFATC1, RAB40C, ABCA2, JADE2, SLC48A1, DTX4, SOX5, EVL, BDKRB1, TSPAN3, FERMT1, RNF224, MISP, EPAS1, ZSWIM7, COL18A1, KLF7, ARID1B, OASL, CHRM1, TBC1D16, NXNL2, CIMIP2C, CYP2B6, SDHA, CABLES2, CDC50B, FIG4, NANS, NLN, PTPRZ1, TPD52, LPAR2, TMEM229B, RAPGEFL1, VEGFB, GRHL2, AHNAK2, KCNH8, MOB2, KLF6, TMEM223, PLA2G2E, TGM5, CRACDL, CYS1, PPFIA4, PNRC2, KDM4B, NOTCH1, GPX8, TRIM46, TPRG1, YAF2, KRT13, SCNN1D, ACSBG1, TLE2, RASSF5, EFNA5, FGFR2, PPP1R13L, CCDC68, CORO2B, PAQR6, PTPN14, MEIS1, TBC1D4, PPP1R16A, PLXDC2, DOCK9, ABHD4, GALNT10, CD164, ODAD2, CRISPLD2, EXOC3L1, DNAH9, EPM2A, G2E3, KRTCAP3, BCL2L14, TOLLIP, SPATA20, TTYH3, ATG16L1, TUBB2A, TENT5B, BANF2, PTGDR2, CADPS2, CNTNAP1, GSE1, ATP9A, WNK2, CYFIP2, CRK, LGALS4, SLC16A4, RCOR2, GRM4, CLPTM1L, SEPTIN8
Column: CTM2-14-e1595-s003.xlsx-subcluster_promoter_genes-cluster_4

Paper: PMC10905544 (part 3 of 3)
